Paper: PMC10904508
Source: Rummagene, which extracts columns of genes from supplementary tables. Genes are given as human symbols even where the study used another organism, and not in the table's order.

Column: 125_2023_6079_MOESM1_ESM.pdf-1-Name
Genes (23): ADCY3, EFCAB8, EHBP1L1, GLP1R, HHIP, HNF4G, KLF14, LCORL, LEP, LEPR, MATCAP1, MLXIPL, NCOR2, NR5A2, OPRM1, PCSK1, PLCE1, PTCH1, RIN2, SCGB1A1, SH3GL3, TNNI3K, UBE3D
